Paper: PMC8673421
Gene lists read by software from the paper's tables and supplementary files (Rummagene). Names were converted to human gene symbols, whatever the organism studied; row order is not kept.

Column: CTM2-11-e632-s001.xlsx-Table_S3-Table_S3_Driver_genes_in_cervical_cancer_cohort
Caption: Supporting Information  Click here for additional data file
Genes (21): ACP3 AKAP12 AKT1 BAP1 BRCA1 BTNL3 CASP8 CDC27 CDH17 EP300 FBXW10 FBXW7 MAPK1 OR2L3 OR52M1 PARP4 PIK3CA STK11 TEKT4 TTN UBR4

Column: CTM2-11-e632-s003.xlsx-Table_S4-Table_S4_Genes_with_mutation_frequency_significantly_higher_in_drug-resistant_patients_group
Caption: Supporting Information  Click here for additional data file
Genes (35): ADAM32 ATP11B CASP2 CFTR CLEC16A CPAMD8 CTAGE9 DIPK1C DNA2 DNAJC13 FLII HEATR3 HECTD4 INTS15 KIAA1328 KL KNTC1 LPP LTBP1 MAP3K1 MBOAT7 MYO18A PCDHA6 PLXNB2 POLR3A PRR12 PTPRM SAMD9 SAMD9L SHKBP1 SLCO1A2 SYNE1 TENM4 TUT1 ZBTB7B

Column: CTM2-11-e632-s005.xlsx-Table_S7-Table_S7_Critical_genes_with_high_screening_resistant_signal_involved_in_drug-resistant_processes
Caption: Supporting Information  Click here for additional data file
Genes (5): ATM CAMK2D CDKN1A GRB2 GSTA1
